Paper: PMC10543041
Source: Rummagene, which extracts columns of genes from supplementary tables. Genes are given as human symbols even where the study used another organism, and not in the table's order.

Column: media-5.xlsx-S2_NAc_eQTLs-eGene_annotation; media-6.xlsx-S3_NAc_eQTL_Lead_Variants-eGene_annotation
Caption: where the top variant had an MAF ≥0.05 and missingness ≤0.10 in both ancestries (**Table S2**)
Genes (725): MAPK12 SIRAL2 CCT8 ZNF597 HES6 MZT2A FAM221A TAS2R5 FIGNL1 AGA PCDHB3 CFAP210 TTC4 LSM6 PLLP RNF169 EXO5 CTNNB1 WNT3 DHFR CYB561 PPP6R2 MKKS L3HYPDH ZNF419 GPNMB S100A10 OR2L13 SPATA20 KRI1 IGFBP7 DARS2 BBS9 LXN CCDC163 CRKL MET WDR6 DYDC2 PLA2G5 CCDC152 EPDR1 SPIRE2 CEP192 SIK1 FBXO7 CTSF VN1R1 PABPC1L RPS26 NMRK1 ZNF14 C19orf53 HLA-F SMIM19 C1QTNF6 TAS2R30 TMPRSS5 QRSL1 MRPL21 SLC27A6 PGM2 CEP112 ALDH8A1 RIGI ZNF484 METTL25 AMY2B TCEA3 NCKIPSD AGT TTC12 PGPEP1 CIB2 ZNF208 PDCD2 LEPROT RSF1 ZNF718 NSUN6 LY6G5C VPS11 RNF24 PDE1A ZP3 SLC38A6 ERV3-1 RPS9 OR3A2 RPS18 NECTIN3 DUSP18 SUSD5 C6orf52 POMC RCBTB1 ZNF438 CNKSR1 PRPSAP2 AMPD3 TLCD3A TIMM13 SFXN4 ZSWIM7 MDH1B KLRC2 SIGIRR PCMTD2 MAPDA POLR1E NWD1 CHMP4A ATP8B4 SLC25A26 TBC1D2 HEXB ZNF680 BDH2 SHISA4 CCDC82 RGP1 RMDN2 USP45 XKR9 MX1 MCFD2 GSAP KCTD7 KNSTRN ITGB3BP LARS2 CCDC127 CD46 PPIL3 TXNL4B STPG2 LYPD5 TOMM7 RNASEH2B SLC27A5 KLHL18 FXYD5 FARS2 UBQLN4 DDT FPGT-TNNI3K PICK1 STMN4 LACC1 BLTP3A PINLYP TRAPPC2L NPHP3 KLHL24 CFAP276 FAM149A CPSF1 CNTNAP4 AATF BPHL MMEL1 FMO2 ZNF559 YEATS4 LOC102724200 NKAIN4 TP53INP1 CD38 POMZP3 DIS3L IFIT5 LOC102724594 IST1 AK9 ALDH3A2 SLAIN2 PEX6 C4A ELP3 STRIT1 SOWAHA NSA2 RAB3C WSCD2 CBS INPP1 NME1-NME2 CCDC122 DDX11 PNLDC1 SPATA7 BORCS7 IRAG1 AHI1 KCTD21 ZNF772 SEC23B IDNK LRRC37A2 ACCS ZNF677 APIP TSFM GMPPB ANAPC13 LIAT1 ANXA5 POC1B ZNF266 ZNF100 RPL9 TRAF1 KANSL1 CENPX POFUT3 HSD17B12 DENND4A STRC TRIM69 BRI3BP LOC102724023 SEC22C FGL2 SPMIP1 GSKIP PHF19 TTF2 COQ5 LRFN5 TTC32 CCDC13 POLI CCNB1IP1 ARMC2 ZNF669 C12orf60 MASTL PDE7B LSG1 GSTM3 NARS2 JAM2 SLC1A6 CYP4F3 C1orf115 SUCLA2 SLC25A23 C14orf132 ARHGAP32 GLCCI1 PWP2 WDR86 NUP42 NRG4 NPIPA3 CWF19L1 TULP3 XRCC1 DCBLD2 EXOC6B PLA2G4C WDHD1 HLA-C PITRM1 EIF2A LCNL1 CRYZ ITPA RPL27 ADI1 SPATA6L PAXX ULK4 VILL AMACR MRPL34 ZFP82 CCDC167 HYI ARL16 SHPK SPATC1L YTHDC2 GSTP1 CSGALNACT2 DDX55 NBPF3 KATNAL2 ZNF85 BDH1 TSPAN11 ZNF737 SLC25A24 NUDT2 SMAD9 MSH3 LRRCC1 FKBP11 SMIM8 METTL15 COL11A2 SURF1 CKAP2 CAT STX6 RMDN1 GTF2H1 CHMP4B HAAO ZNF181 MCF2L LRMDA ADARB2 SLC25A27 MXRA7 ZNF584 HHATL SPSB2 VRK3 TRIM14 LRRC61 NLRP2 U2AF1 NAAA COL6A1 PLEKHA8 HPR FAM153A DNAH7 PGGHG CYBRD1 PTGR2 TIMM10 PXYLP1 LURAP1L NUDT17 COA6 ZNF273 REXO4 HTR6 ERAP2 ZNF507 METTL2A MRS2 ZFP1 LOC102724428 ZNF415 CENPV NPIPB2 VWA5B2 CAPG EIF3C HSD17B6 GLIPR1L2 ATP5PO HTATIP2 EFHB CHPT1 SCRG1 NIPSNAP3A NSUN2 POLR1D ATP10B TTC23 DEMA1 PRELID2 ANKRD36 OPN4 SKIC3 PDHX UTP18 CSRP2 SLC25A41 LOC102724560 ZYG11B TREX1 GSTO2 KATNAL1 CCNO THNSL2 PSMG4 ABCA6 PTGR1 CCDC171 ARL6IP5 DNAAF9 MRPL43 APOBEC3G ACTR8 ZNF404 ENDOG TIMM44 SMC2 MCM6 DNAJC15 SNX31 ZNF138 GSTM5 PXDN RWDD2B LAPTM4B CHRM5 SVBP MRAP2 ACAP2 RBL2 TVP23C CENPQ CCDC169 ADAMTS18 MRPL58 QRICH2 TVP23C-CDRT4 KNOP1 CCDC8 KIF17 SIRPB1 SYNDIG1 STON1 TMEM80 MUL1 SMIM10L1 AK8 SNX16 STEAP1B PSMD5 PILRB LDLRAP1 ICOSLG BATF3 POPDC3 ASPDH PARP3 MIB1 PACRGL ANKRD12 CCDC7 RPS28 DGKG PNMA8A TCTN2 GATD3 TUBG2 OSGEP CCDC181 PCDHA10 PLCG2 RPL12 RSAD1 FAM89A PDE9A PRH1 SETD9 GBP3 RFESD CKMT1A DRAM2 KL C18orf32 CDRT4 RNF34 IFT122 RBM23 IQCB1 GFRA1 BAG1 ZNF124 LINS1 DMGDH MEPCE NDUFS5 NAPRT STK39 GPX1 USP36 ATP9B VARS2 GLT1D1 BKGD CASP7 KIF6 ZNF880 ZNF320 SAT2 ADHFE1 IFT70A ELAC2 RESP18 PMS2 RNF149 ALDH1B1 SLC22A25 FAM114A2 ATP6V0E2 MRPS21 YY1AP1 DPM2 SRA1 MPHOSPH10 EXOSC6 FLYWCH1 CHMP3 VDAC1 CAMLG DENND10 IFT43 PARG MICA RGPD8 SAXO2 CHCHD5 CEP44 RAB24 MCM3 PTPN13 NAXE UBXN2A COLGALT2 KRABD2 DGCR6 RPLP2 HSD17B14 ZNF800 XRCC4 ARL17B PRLR DMAC2 SLC35F2 P3H3 ZNF506 METTL18 SGPP2 PPWD1 RP9 TPPP NME1 NDUFA6 EEF1AKMT2 SLC25A48 GAN HLA-DQB1 HLA-DRB5 FOXRED2 FAIM RAMAC COL5A3 SLC68A1 SNRNP27 CCDC25 RPL36AL FPGT MPZ NME2 DRC8 NTM DDX59 TIGD6 RETSAT UROS CHCHD2 THOC7 RGR XRRA1 IFI27L1 TRPS1 MMP24OS DBF4B EBPL VIM ZNF132 PMS1 YBEY LYRM2 AKR1C1 DZIP3 S100A13 PYROXD1 MLH3 ACOT2 FAHD1 CCDC57 PNPLA7 LYSMD4 ADAMTS14 ENTPD3 CNPPD1 TIPIN RBBP5 CRBN PPP2R1B TRMT61A PEPD ZNF593 SNX19 NUP50 FTSJ3 ZFP69 MRPL42 CPLANE2 UIMC1 ZNG1A HLA-A ZNF334 CYBC1 CEP128 ACSM5 LYRM9 SLFN5 TMA7 MAPK13 RMI2 ANKAR CHRNA3 CDK5RAP1 CPVL FBXL4 WDR11 ZGRF1 LOC102723996 WDSUB1 MTNAP1 MYOM2 SETDB2 OMA1 POLD1 SNRPC XYLT1 XPNPEP3 CNDP2 PPP2R5D AMH ADAMTS8 C8orf33 GSTT2B ADAD2 MESD STPG1 SEPTIN2 FTCD CDC42BPA PSMD13 CABCOCO1 CENPP ALG8 ZNF488 ZNF749 NPIPA5 OAT SLC12A5 GATC WIPF1 FN3KRP TMOD3 EPCAM PPM1M LOC102724159 EIF4E3 TCFL5 ZSCAN23 ELP5 TESK2 DUSP19 TRAPPC6B CLHC1 PACSIN2 GSDME PCDHGA6 NBPF10 MYO3A NKAIN1 ACOT1 GALNT6 HMGB1 SPATA1 VPS26A ZSCAN21 TUBG1 CIMIP6 TYW1B AKR1E2 ZDHHC6 GNG10 METTL2B KYAT3 TC2N NPY2R FAS GUF1 TRAPPC4 BLOC1S6 SULT4A1 HFM1 RPL17-C18orf32 OXTR FARP2 ERAP1 SNORC WBP2NL ABCC9 C18orf54 ZNF577 AS3MT NIPSNAP1 GNLY ICMT DCTD MANBA GET1 TOB2 PCDHGB2 ZNF835 PLXDC1 ROPN1B PEX5 LRRC37A AP3M2 HOGA1 TRPM2 PRSS3 CORO7 ZNF79 ERO1B SUPT3H PILRA FAM131C

Column: media-5.xlsx-S2_NAc_eQTLs-Unnamed_7; media-6.xlsx-S3_NAc_eQTL_Lead_Variants-Unnamed_7
Caption: where the top variant had an MAF ≥0.05 and missingness ≤0.10 in both ancestries (**Table S2**)
Genes (723): FAIM SUSD5 PILRB S100A10 ZNF749 SLC38A6 BRI3BP INPP1 ZFP82 USP36 CCDC25 TOB2 ZFP1 KCTD7 RPL9 RNF24 GLCCI1 DEMA1 LRRC37A2 ANKRD36 DENND4A ZNF334 CPLANE2 ERAP1 SOWAHA FAS EFHB RMDN2 KANSL1 SMIM19 CSGALNACT2 IDNK STX6 CCDC57 CENPV QRICH2 CNPPD1 IFT70A MX1 SPSB2 ZNF800 LYPD5 ARL17B CPVL WBP2NL LYRM9 NBPF3 PMS1 NUP50 HFE FARP2 WDSUB1 MPZ ZSCAN21 MSH3 CENPP FPGT-TNNI3K YBEY PMS2 RBM23 POLI BKGD AGA AKR1C1 GPX1 ENTPD3 SYNDIG1 WSCD2 KLRC2 IFT122 JAM2 RBL2 EIF2A LYSMD4 SMC2 NSA2 DNAAF9 C12orf60 CASP7 MIB1 TTC12 DDX59 NME1-NME2 PLEKHA8 C19orf53 TOMM7 PLLP GALNT6 RMI2 CWF19L1 STMN4 ATP8B4 FMO2 MEPCE HLA-F ZFP69 RSAD1 PARG TUBG1 PINLYP CCDC8 CIB2 UIMC1 SLAIN2 MLH3 FKBP11 PRLR VN1R1 XRCC4 RAB24 SHPK ZDHHC6 L3HYPDH KATNAL1 FAM131C MMP24OS BATF3 TRIM14 PPP2R5D PPM1M CRBN TSPAN11 ZNF181 FARS2 GFRA1 GAN LEPROT NPIPA5 MASTL KATNAL2 GSKIP NKAIN4 YY1AP1 SEC22C GET1 ZNF124 FAHD1 ZNF404 RGPD8 FTCD THNSL2 NUDT17 SNX16 SKIC3 EXO5 GSTP1 NLRP2 TMA7 EXOSC6 NTM TCFL5 ITGB3BP ZNF593 TTC32 SGPP2 ABCC9 RNF149 HTATIP2 SLC35F2 LRFN5 ZSWIM7 CAPG CYBC1 TLCD3A CNKSR1 LRRCC1 BLTP3A COQ5 ZNF266 KNSTRN CD38 FTSJ3 MCM6 MICA THOC7 CKMT1A RSF1 C14orf132 VDAC1 SRA1 APOBEC3G CHRM5 TAS2R5 MZT2A MDH1B TTF2 TVP23C GSTM5 RPL27 NRG4 STRIT1 YTHDC2 MRPL34 SMAD9 FAM153A GMPPB RWDD2B LARS2 ZNF438 CLHC1 PACSIN2 ADARB2 RPS26 TCEA3 LINS1 PGPEP1 CCT8 CCDC127 DBF4B TUBG2 CCDC152 LDLRAP1 FBXO7 CKAP2 SNRNP27 DDT BDH1 AHI1 KIF6 CRKL BPHL ZP3 LACC1 TESK2 ANKAR LY6G5C ANAPC13 TSFM ASPDH XRCC1 DZIP3 ZNF488 PABPC1L XYLT1 DPM2 TMEM80 QRSL1 SUCLA2 COL6A1 RNASEH2B ZNF419 AS3MT S100A13 CIMIP6 ROPN1B NARS2 EPCAM CEP44 WDR86 NAAA PGM2 OPN4 CYP4F3 PTGR1 GBP3 PPWD1 WDR6 ABCA6 NCKIPSD LYRM2 SPMIP1 OAT KRABD2 SUPT3H RPS9 SLC22A25 TIPIN SETDB2 NIPSNAP3A CCDC169 PARP3 STK39 CEP128 DNAH7 DYDC2 RPS28 DMAC2 RGR RPL17-C18orf32 ICMT IFI27L1 ERV3-1 RIGI PCMTD2 GNLY POLD1 MRS2 UBXN2A VARS2 MCF2L DHFR TIMM44 SPATA1 POFUT3 UROS ZGRF1 RGP1 AKR1E2 DIS3L PDCD2 SMIM8 PSMD13 ATP10B KLHL24 NPY2R SPATA20 NIPSNAP1 POMC P3H3 CHMP4A NUP42 C18orf54 RP9 SIRAL2 HPR CSRP2 TMPRSS5 STPG2 ICOSLG CPSF1 MANBA FAM221A PXYLP1 PSMG4 ATP6V0E2 HLA-DRB5 NSUN6 HSD17B14 SHISA4 DUSP19 ACOT2 ERO1B PHF19 MUL1 PEX5 DGCR6 CAT PDHX CHCHD5 TRMT61A SAT2 ACTR8 LXN STRC ZNF677 PTPN13 BDH2 POPDC3 IRAG1 STON1 ELP3 ADAMTS18 XPNPEP3 GLT1D1 SLFN5 PACRGL LIAT1 ATP9B ZNF597 REXO4 METTL15 CRYZ ZNF559 PICK1 ALDH1B1 PDE1A GSTO2 CCDC82 TULP3 PCDHB3 KLHL18 HYI TTC4 RNF34 PPP2R1B TRPM2 SCRG1 RPL12 TRIM69 ELAC2 ARHGAP32 AMY2B HOGA1 CCDC171 LURAP1L TC2N GATC ITPA SLC25A24 NDUFS5 MESD TAS2R14 VWA5B2 DCTD ARL6IP5 KL COA6 CYB561 SULT4A1 COLGALT2 ZNF14 FIGNL1 FAM149A MCM3 ZNF506 RCBTB1 OSGEP GSTM3 ZNF680 FN3KRP PDE9A IGFBP7 TPPP ANKRD12 PTGR2 CEP112 C4A CENPQ RPLP2 PNMA8A ZNF117 SLC25A27 ZNF320 VPS11 SEC23B NKAIN1 MAPK13 TTC23 HTR6 SETD9 CABCOCO1 ALDH8A1 CFAP276 CCDC122 RPS18 C1orf115 OR2L13 SIK1 AGT LRRC37A TIMM10 TRAPPC4 LCNL1 PILRA TRPS1 RPL36AL SLC25A26 AK9 RFESD USP45 TBC1D2 NDUFA6 LSG1 CNDP2 HLA-A ZNF79 MRPL58 BAG1 TRAPPC2L CEP192 RESP18 ACSM5 TREX1 DNAJC15 PWP2 ZNF718 EEF1AKMT2 WDR11 HFM1 CCDC13 GPNMB ZNF880 MYO3A HEXB LAPTM4B NME2 PLCG2 CHPT1 ZNF584 C6orf52 PITRM1 LOC102724594 EPDR1 SURF1 SNX19 AMACR IFT43 MAPK12 PEPD PYROXD1 ADAD2 CYBRD1 GTF2H1 TXNL4B PXDN CHCHD2 EXOC6B RBBP5 ZNF208 IQCB1 FOXRED2 SPATA6L CTSF IFIT5 PRELID2 MTNAP1 TRAF1 AMH PGGHG FGL2 MRPL21 VILL DRC8 CCDC181 CENPX EIF3C FBXL4 SIRPB1 SLC1A6 DDX55 UBQLN4 PCDHA10 GSTT2B SMIM10L1 PSMD5 KCTD21 VRK3 PNPLA7 METTL18 UTP18 ZNF273 WNT3 MRPL43 SEPTIN2 PRSS3 ZNG1A SNX31 MXRA7 FAM89A CCDC163 GUF1 U2AF1 SLC25A48 NMRK1 TRAPPC6B ANXA5 METTL25 ADI1 TYW1B SLC68A1 DENND10 ZNF577 MYOM2 MRAP2 CDRT4 CHMP3 OXTR ZNF132 ZYG11B PAXX ACOT1 MRPS21 STPG1 CFAP210 NWD1 COL11A2 SNRPC TAS2R30 MKKS GSAP TCTN2 KNOP1 KRI1 SPIRE2 GSDME ELP5 ERAP2 TP53INP1 DMGDH EIF4E3 POMZP3 HAAO SLC12A5 LRMDA ZNF507 FPGT RNF169 CCNB1IP1 CBS PCDHGA6 ARMC2 CTNNB1 CHMP4B PNLDC1 GATD3 DARS2 RAB3C MRPL42 FXYD5 CHRNA3 SLC27A6 C8orf33 ZNF85 ADAMTS8 AATF NAPRT NME1 ZSCAN23 NPIPA3 SLC25A23 KIF17 CCDC167 PPIL3 HHATL ZNF737 ZNF415 DRAM2 TIMM13 PLA2G5 CDC42BPA EBPL NPIPB2 WIPF1 AP3M2 ACCS PRH1 ACAP2 BORCS7 SLC25A41 CCDC7 ZNF138 POLR1D ADAMTS14 PEX6 GNG10 ARL16 GLIPR1L2 CNTNAP4 HSD17B12 NBPF10 ENDOG MET BLOC1S6 TIGD6 COL5A3 PCDHGB2 C18orf32 TVP23C-CDRT4 HES6 SIGIRR HMGB1 MMEL1 WDHD1 PDE7B ZNF484 CAMLG OR3A2 PLA2G4C DGKG AMPD3 AK8 FLYWCH1 STEAP1B XRRA1 RAMAC OMA1 VPS26A CORO7 HLA-C C1QTNF6 LSM6 NAXE NSUN2 YEATS4 NPHP3 ALDH3A2 ADHFE1 SAXO2 PRPSAP2 SLC27A5 ATP5PO XKR9 HSD17B6 ULK4 VIM HLA-DQB1 SPATC1L ZNF835 LOC102724023 FAM114A2 RETSAT CCNO DDX11 SFXN4 POLR1E ZNF772 CD46 POC1B BBS9 DCBLD2 IST1 APIP ZNF669 MAPDA METTL2A SVBP PPP6R2 LRRC61 SNORC PLXDC1 NUDT2 ALG8 SPATA7 MCFD2 CDK5RAP1 KYAT3 TMOD3 RMDN1 NECTIN3 ZNF100 METTL2B MPHOSPH10 DUSP18

Column: media-6.xlsx-S3_NAc_eQTL_Lead_Variants-Unnamed_3
Caption: ≤0.10 in both ancestries (Table S2). All significant results are shown in Table S2. **Table S3**
Genes (548): CPOX CHRNB4 CEP70 LRRC4B AP1M2 KNSTRN PCDHB14 DDX6 CPSF1 NDFIP2 ZNF800 LZTS2 HFM1 BBS9 KLHL20 SH2D5 CCDC171 PXYLP1 MYBPC2 TLK2 ZNF124 CAT VPS45 NIPBL SLC47A2 PNMA8A RBX1 PDE6B SEPTIN8 WDR35 SZT2 FIRRM KIF1B FAM221A PLEKHA8 UROS ZFP3 TMOD3 CLPTM1L RNPC3 MPZ ZFP1 SLC25A26 ANKAR OSTF1 NLRC5 LRFN5 BOLA3 ZNG1A ATXN1L FBXL4 PLA2G5 RBBP9 SCRG1 MAPK1IP1L RBMXL1 GALNT6 IQCB1 RBM23 CEPT1 MYO3A RNF149 IKZF1 NDUFS7 GARS1 TIMM44 NKAIN4 SMC1B GFRA1 POLR1D STKLD1 MXD3 CYBRD1 CEP44 CIP2A PAPLN SPATC1L ZKSCAN3 FBXO7 MMACHC SNRPC RPL24 ABRAXAS2 ZSWIM7 AKR1E2 ADAMTS18 EFL1 DDX55 NADSYN1 ATXN2L STPG2 MBTD1 DNAAF2 SUCLG2 EIF5 B3GALT5 UBQLN4 ARMC2 CKMT1B WNT3 SLC25A24 ARGLU1 HTR6 ICOSLG MYT1L IFT122 STMN4 CTSF CTNNB1 TMPRSS9 ZNF577 SLC2A1 BST1 POPDC1 FARP2 HMBS NUPR2 SLAIN2 BSN COLGALT2 RNF24 PSMG4 KCTD5 ATP9B VARS2 KIF6 MANBA RHCE ANXA5 HAAO ZNF79 CNPPD1 ARSK MSRA CUBN DYDC2 ZFP82 SH2D6 SMC2 VN1R2 C1orf50 SMAD9 MAP2K1 HBS1L FAM185A CCNY ZWILCH AK8 POFUT2 ACTR8 SNX31 AGA PPP3CB CYP4F3 ACSL5 ACOT4 MFAP1 TYW3 CREB3 KIF18A ZBTB47 DBF4B TRAPPC4 RESP18 STK17B IPO7 ZBTB45 KLHL24 AVL9 STPG1 NBR1 CCDC13 DDX19A ZNF345 AK9 PAK1IP1 GSTO2 FRMPD2 NSUN2 ZER1 NR1H2 ZYG11B EFHC1 ZNF334 CATSPERB RMDN1 JMY MEIOB AIMP2 ESCO2 EIF2B5 LDLRAP1 PCMTD2 ZNF415 NAXE ACSM5 MTNAP1 PLCG2 AKR1C2 CLCNKB NUDT17 IQCC GET1 MAPT ZFP69 LRMDA HLA-DRB1 DNAJC15 KANK3 TBC1D14 UBQLN1 POLR1E CEP128 EEF1D TCF20 PANX2 HLA-DQB1 SLC25A22 ASAP3 SPATA7 POFUT3 RAD51B MMP9 KCP NPHP3 TRAPPC10 ADAMTS14 TYW2 ZNF266 B4GALT7 DNAAF9 EPM2A KATNAL1 LSG1 ZNF138 EIF4E3 KANSL1 RCBTB1 MDN1 POU5F1 PPP6R2 U2AF1 TRIM69 RGR SIRPA FAS ADHFE1 KATNIP MMEL1 CNDP2 RGPD8 UBXN2A ZNF121 VPS26A NARF AMY2B SERP1 RIT2 ZNF208 PGGHG ACAP2 GABPB1 GPNMB MZT2A POLI SYNDIG1 GFM1 PRELID2 RPLP2 CENPK PRSS12 SEPTIN14 PDE1A USP34 NFX1 MMUT XRCC4 AKTIP DTX2 LRRC61 ELF1 PTGR1 IP6K2 CRKL TRNT1 ELMOD3 TTC23 FAM89A ZNF718 GDAP1 TCFL5 MRAP2 YTHDC2 DCTD TCTN2 FN3KRP TMEM161B QRICH2 APIP CIB2 CDK5RAP1 OPN4 ATP10B GPANK1 RIGI ALG8 PMS1 ALMS1 ZNF584 MAPK12 CCDC57 PEX6 L3MBTL2 KCNIP4 GNB1 FARSB SPIRE2 YME1L1 HEXB ABHD8 CDC42BPA NPIPB2 NSUN6 ABCA6 TFRC INPP1 ZNF181 IMMT QRSL1 GSKIP SHISA5 PKIA IP6K1 ZNF473 TAS2R5 NF2 LIN54 KYAT3 SULT4A1 MRPL21 PAXX OSBPL3 CENPP AMPD3 BDH1 CABCOCO1 NBPF3 CCDC200 PDHX MESD IFI27L1 ATOX1 UIMC1 LYSMD4 VPS35L SIGIRR TUBB2A RBBP5 ABCC10 DEFB134 ERO1B EPCAM CCDC82 SLC43A1 HLA-F SFXN4 MEGF9 RPRD2 ZNF875 HJV LACC1 ZNF438 PTPN13 CCNB1IP1 LRRCC1 ZMYND19 ZNF507 ACCS EXOC6B CYTH1 ZNF100 MYOM2 MAP3K7CL CBS CASP7 RMI2 RASGEF1A KPNA3 MDH1B TTF2 WDSUB1 TLCD3A OAT MFAP3 ARMH4 PIAS2 EFR3B MPHOSPH10 SLC41A1 EIF6 CEP112 SLC41A3 XYLT1 AMH LMOD1 SUSD5 ZCCHC9 SNORC MSH3 STK39 HSD17B14 RPF1 CCDC127 PILRA ACTR1A PTGDS ZNF583 USP45 ERAP1 NLRP2 RWDD2B S100A13 PSMD5 MRPL58 IGFBP7 TRAPPC6B ELP3 DPY19L4 KLHL7 KLB NWD1 RNF144A GFM2 TRPS1 STEAP1B BLZF1 PRLR ARHGAP32 ARL16 LIG1 ZNF404 BATF3 TRPM2 PPIG GNLY C14orf132 ADAMTS13 SLC1A6 HLA-C MYO7A MX1 NUP50 XRRA1 FBXW12 FARS2 MIER3 LIPA RSAD1 EEIG1 TESK2 ZNF880 MIB1 ROPN1B ELAC2 ADARB2 HTATIP2 ANXA4 THNSL2 GALNS KLHL5 IFT43 PMS2 COG2 TBP CHCHD5 HMGXB3 PRPSAP2 EFHB HMGB1 ATP8B4 MCF2L THSD1 SLC27A6 MCM3AP ARL6IP5 APOBEC3G PLAT PI4K2B NARS2 SNX19 CHMP4B ZNF44 FLVCR1 CYB561 HSD17B12 MCM6 DIP2C ALDH1B1 DHX38 PSMD13 ZNF320 YIPF7 WWP2 MR1 TOMM7 WDR11 WBP2NL RXRB NSF NRG4 TRIM26 PXDC1 FLYWCH1 COL6A1 DDX46 SLC35F2 CWF19L1 ZKSCAN1 NIPSNAP3A TUBG2 FRG1 NKAIN1 CCDC12 FXYD4 ARMC1 PRRC2A MET BLTP3A DYM ITPA DNAJC6 HYCC2 SLC25A23 CENPX VILL PEPD YWHAB EPB41L4A SETDB2 DRC8 GAN ZNF669 COL5A3 CORO2A TBC1D2 PTPRD XRCC1 CMTR1

Column: media-6.xlsx-S3_NAc_eQTL_Lead_Variants-Unnamed_4
Caption: ≤0.10 in both ancestries (Table S2). All significant results are shown in Table S2. **Table S3**
Genes (570): SHISA5 HTR6 UBQLN4 HLA-DRB1 MPZ CHRNB4 NUP50 TFRC ACTR1A HMGB1 MX1 MYO3A HJV ELMOD3 LIPA CDK5RAP1 CWF19L1 KYAT3 LRRCC1 PCDHB14 LRFN5 MAPK1IP1L MCF2L AP1M2 TTC23 PKIA MYOM2 U2AF1 NBPF3 XRCC4 AKTIP NLRP2 ZER1 CTSF NSUN2 RBBP5 MCM6 CCDC13 MANBA MPHOSPH10 AKR1E2 TRPS1 SFXN4 AIMP2 ARSK DEFB134 ALDH1B1 SPIRE2 JAM2 CMTR1 GPNMB ZNF584 GFM2 RBMXL1 ADARB2 ARHGAP32 LSG1 ZBTB47 PRELID2 NUPR2 OAT DTX2 ASAP3 GSTO2 MZT2A PILRA KATNAL1 MR1 KPNA3 MESD MCM3AP AATF CENPE ZNF320 FXYD5 FARP2 ZNF266 RESP18 POFUT2 AMH ZFP69 NFX1 SNX31 KCNIP4 CATSPERB RBM23 SHPK DDX55 DNAJC6 SLC27A6 ZNF334 MFAP1 MBTD1 SPATC1L USP45 GPANK1 AKR1C2 SUSD5 PTPN13 CTNNB1 XYLT1 NBR1 GFM1 RHCE GNB1 DDX6 ZNF488 IKZF1 SERP1 LRRC4B ZNF438 EPM2A EEF1D CCDC127 ZNF100 CYB561 JMY SNORC RNF149 HLA-F CBS NDUFS7 STK39 STKLD1 GALNT6 ZNF577 NWD1 EFR3B YWHAB ZNF208 PAXX ZNF44 CCDC12 ELF1 ZNF507 PDE6B ATOX1 ACCS GALNS MYT1L MDH1B ZMYND19 TRAPPC6B COG2 ZNF583 MMEL1 HMGXB3 RBX1 CEP112 PXDC1 CABCOCO1 KLB KNSTRN ZNF79 TCTN2 LIN54 EIF2B5 ABRAXAS2 PRLR SLC35F2 TBC1D2 RNF24 ALMS1 WDR11 BOLA3 ARMC1 EIF6 FBXO7 GSKIP NCOA4 KLHL7 COLGALT2 WNT3 VPS35L PANX2 ANXA5 TRAPPC4 YTHDC2 LACC1 ZNF404 SH2D6 IFI27L1 ZFP82 CENPP TYW1B IQCC TRAPPC10 RPLP2 ARMC2 CYBRD1 HLA-C USP14 POPDC1 PRRC2A SIRPA ZNF121 HTATIP2 RAD51B POLI KLHL5 MEGF9 MYO7A SLC2A1 STPG1 MDN1 GNLY DGCR6 RIT2 ZBTB14 C1orf50 TBC1D14 SUCLG2 KANSL1 EPB41L4A PAPLN WBP2NL DNAAF2 MIB1 TMOD3 COL6A1 VPS45 BDH1 EEIG1 FAM221A MRAP2 CCNY CCDC200 PSMD13 VARS2 FLYWCH1 BBS9 CCDC82 PIAS2 FAM89A MYBPC2 PRKCH OSBPL3 TUBG2 CEP128 L3MBTL2 DYM CLEC18C ARL6IP5 ZFP3 ATP9B AMPD3 MFAP3 SLC25A22 NSF COL5A3 NPHP3 DBF4B GET1 THNSL2 POLR1E MACF1 DNAJB11 DRC8 ADHFE1 PXYLP1 ESCO2 TOMM7 NARF SIGIRR RGPD8 SLC47A2 AMY2B LRMDA TRNT1 ZYG11B LMOD1 SMC1B TAS2R5 PAK1IP1 HYCC2 ZNF124 ROPN1B DIP2C ZNF626 ELP3 DNAAF9 PGGHG DPY19L4 RNPC3 ABCA6 QRICH2 WWP2 PLEKHA8 SULT4A1 EFHB EPCAM BST1 ZNF181 CENPK VN1R2 NARS2 TYW3 OPN4 WFS1 ZNF473 ZNF345 CIB2 WDSUB1 YME1L1 RGR KCP FLVCR1 SNRPC ATP8B4 MTNAP1 ZNG1A KATNIP FIRRM GDAP1 MSH3 FRG1 KANK3 C18orf32 KLHL20 PSMG4 CHCHD5 B3GALT5 RMI2 S100A13 ANKAR RPRD2 XRCC1 SNX19 TTF2 SCRG1 CUBN HSD17B14 LRRC61 PTGR1 PPP3CB ADAMTS13 EIF4E3 KIF1B SLC41A1 POU5F1 PMS1 EXOC6B AK9 ANXA4 NADSYN1 UIMC1 ATXN2L HAAO TRPM2 FAS RXRB CLCNKB SH2D5 MET ADAMTS18 NF2 TESK2 KLHL24 IGFBP7 GAN ACOT4 RCBTB1 CIP2A CRKL RIGI MXD3 NR1H2 SYNDIG1 ZWILCH PNMA8A ALG8 ZNF415 RWDD2B HSD17B12 IP6K1 QRSL1 ERAP1 PTGDS IQCB1 TIMM44 PPIG DCTD KIF6 CEP44 ITPA CNDP2 VILL AGA RBBP9 FARSB FBXL4 PEX6 CPSF1 ELAC2 TCFL5 SLAIN2 SMC2 PMS2 PRPSAP2 HEXB ZSWIM7 SLC1A6 STK17B ZNF800 CLPTM1L SETDB2 ZCCHC9 PPP6R2 NLRC5 ARL16 POFUT3 ICOSLG BLZF1 TUBB2A ARGLU1 ATP10B MRPL58 MAPK12 LSM6 ABHD8 NIPBL ATXN1L APOBEC3G HBS1L CHMP4B TLK2 UBQLN1 GFRA1 TMPRSS9 RASGEF1A TYW2 BSN IPO7 ZNF138 CNPPD1 PI4K2B SHMT1 B4GALT7 DYDC2 HFM1 CPOX FBXW12 ZKSCAN3 ACTR8 AK8 OSTF1 CCDC57 PLA2G5 MMUT CEP70 ZBTB45 CEPT1 GSTP1 BLTP3A IMMT NAXE TBP SLC25A23 RPF1 ACSM5 PLAT PEPD SLC43A1 AVL9 CCDC171 IFT43 POLR1D ERO1B XRRA1 ARMH4 LDLRAP1 CREB3 CKMT1B IFT122 TCF20 RSAD1 APIP PLCG2 RMDN1 MRPL21 EIF5 LZTS2 MSRA ZNF875 NKAIN4 SLC25A24 C5 MAP2K1 PDHX CYP4F3 ZNF117 ZFP1 ZKSCAN1 STPG2 CDC42BPA PRSS12 MAPT FAM185A STEAP1B NEGR1 TRIM26 ZNF718 ACSL5 FXYD4 UBXN2A HLA-DQB1 RNF144A FRMPD2 PCMTD2 USP34 BATF3 CASP7 TRIM69 NDFIP2 FARS2 MMP9 MAP3K7CL CCDC8 C14orf132 WDR35 INPP1 ZNF880 CORO2A YIPF7 THSD1 SZT2 IP6K2 CCNB1IP1 SSTR3 PSMD5 SMAD9 DDX19A PTPRD NIPSNAP3A GABPB1 MEIOB NSUN6 ZNF669 FN3KRP NRG4 DDX46 ACAP2 TLCD3A DHX38 VPS26A C1orf115 PDE1A MTDH NKAIN1 EFHC1 RPL24 CYTH1 TMEM161B DNAJC15 NUDT17 LIG1 ADAMTS14 LYSMD4 SPATA7 HMBS SLC25A26 STMN4 MMACHC SLC41A3 MIER3 CAT KIF18A UROS KCTD5 ABCC10

Column: media-8.xlsx-S5_GSCAN-meQTL_Lookup-Unnamed_4
Caption: 63% of the GWAS-identified variants were significant meQTLs, whereas only 7% were significant eQTLs (**Tables S5**)
Genes (116): CABP1 BTRC LRRC4C PTPRF STAG1 TENM2 CA10 NYAP2 MAST2 RUNX1T1 MAML3 FOCAD ELAVL4 SLC25A20 AUTS2 SMAD3 NRXN3 NCAM1 EFNA5 ARID5B ADGRB3 ZIC4 ZNF804B PGPEP1 SMARCC1 UBAP2L TTL AFF3 ERBB3 BEND7 IGF1R TRIM8 GAPVD1 TRPC4 RERE CILK1 MSRA ZFYVE21 NRXN2 HYKK WDPCP ZNF207 FAM168A ST6GALNAC3 CDK10 THSD7B SHTN1 IGSF21 GOLGA3 ADGRB2 BIRC6 CHD3 TOX ZFHX3 CPSF6 DGKZ GPM6A CUL3 PTGER3 GRK4 ADAMTS7 HECTD4 SCN2A FOXP1 INPP4B ADD1 ELOVL7 PSMA4 SYT3 KLHDC8B PPP6C VRK2 RHOT2 COP1 ZNF423 RNF13 ZBTB46 PXDNL CYP2A6 BCL11B CTNNA2 CAMTA1 IRF4 RSRC1 DIAPH3 PRRC2B CHRNA4 SEZ6 BRWD1 PHC2 GRIN2A RASGRF2 SDK1 SYT14 OVOL1 CACNA1D DCC SLC4A10 ANKS1A NTM LRGUK NRAP NOL4 SEMA6D FAT3 BCL11A JADE2 PCDH15 RYR2 ASCC3 TTC29 NSF XKR6 SMG6 MLLT10 CHRNA3

Column: media-8.xlsx-S5_GSCAN-meQTL_Lookup-Unnamed_15
Caption: 63% of the GWAS-identified variants were significant meQTLs, whereas only 7% were significant eQTLs (**Tables S5**)
Genes (290): RHBDL1 PROK2 CUL3 MAST2 MED20 TCP11 SH2D7 USP4 DHODH TRMT61A WDR6 STAB1 LMTK2 TRAF4 BRI3 PPP1R13B XYLT1 NCAM1 PTPRD HERC1 HECTD4 CHRNA2 SHTN1 KLHL29 UHRF1 FMNL3 BORCS7 ZIC1 MLLT10 BRWD1 RHBDL3 HP NHLRC4 ALKAL2 SOX7 GPX1 CCDC34 PRICKLE4 MSRA ANKS1A DCC TRAIP HSPA5 ANKRD11 TRIM26 TTC29 SEMA6D SMG6 DHX30 ATXN1L ATAD2B GGACT AUTS2 WDR90 NTM IQCH MCRS1 NT5C2 RPS26 HDGFL3 AMT NOB1 OASL ADAMTS7 PSMG1 KIF7 NRAP ST3GAL3 ZC3H8 PLEKHS1 NCOR1 LINGO1 HLA-F SLC35B4 JADE2 CTNNA2 PPARD C15orf40 DEF6 RUNX1T1 ZNF423 NLGN1 TRIM40 CHRNA5 BCL11A TRIM31 P4HTM SLC68A1 NRXN3 FAM168A RABGAP1L ZIC4 INPP4B ELAVL4 CELF2 XKR6 CHRNB4 EFNA5 MAML3 TENM2 NOP14 MBD5 RYR2 GRK4 CAMTA1 ADGRB3 MST1R ACADS ERBB3 USP28 FAT3 TM6SF1 RSRC1 C2orf69 KCNH3 FANCA ARIH2 SLC20A2 KLHDC8B CHCHD5 FRMD4A DNAH2 STAG1 IGF1R PTPRF MINDY2 SLC38A3 ZNF804B NOL4 USP3 HYKK KCNQ2 COA8 STIMATE ARL17A SCMH1 TRPC4 DPCD CILK1 QKI PHF12 CCND3 ZBTB4 SUFU DYNC1I2 MYO1D PTGER3 BDNF EPHA7 ANTKMT HHLA2 AFF3 RNF111 ZNF821 CTTNBP2 ELOVL7 SYT3 WWP2 KLC1 CCDC17 OTX1 RBM5 HLA-G POLG C17orf75 ASCC3 SMARCC1 SMAD3 PIK3R3 SH3YL1 MAP3K11 TRIM8 SPG7 SLC75A1 GATAD2B NDUFAF2 BCL11B HIC1 ADGRB2 HTR3A IREB2 SDK1 CCDC40 BEND7 PCCA PGPEP1 RNF39 PIGL CBX8 CDK10 NRXN2 DPP4 BRINP1 WBP1L CC2D2A GOLGA3 ZFHX3 IGSF21 ARID5B SLC5A11 TOX CENPV ZNF362 SIPA1 RERE PXDNL DPEP1 OVOL1 MUSTN1 UNC119B SEZ6 KLHL27 ZKSCAN2 SPPL3 RHCG USP49 IHO1 RP1L1 LRGUK KDM4B CIAO3 IP6K2 ELOVL1 ABHD2 RARB ERAL1 RAB40C HSD17B12 TMBIM6 KANSL1 DIAPH3 ST6GALNAC3 HLA-A ZFYVE21 RASGRF2 NSUN4 TOMM6 LRRC4C CA10 PHC2 P2RY6 AS3MT MAPT GPM6A AAGAB SLC25A12 CHRNA3 DEPDC1B IST1 SLC35G2 RARRES1 TRAFD1 CNNM2 BTBD1 NEK4 ARHGAP17 FOXP1 YIPF4 LTBP4 ADAMTSL2 NYAP2 TMEM116 ITIH1 GSTA4 ELAVL2 PROCA1 WDPCP SLC25A20 CACNA1D TNRC6A LAMC3 FAM222B PIGQ ZW10 COL16A1 SKIDA1 SCN2A ATG13 PSMA4 HFE GRIN2A DGKZ VPS9D1 SH3BGR MAP2K5 ZBTB46 UTP25 MARK3 PINX1 ITIH4

Column: media-9.xlsx-S6_GSCAN-eQTL_Lookup-Unnamed_4
Caption: Only a few (eQTL N=11, meQTL N=293) were significant at the genome-wide level (Tables S5–**S6**)
Genes (9): NRAP ASCC3 NSF ZFYVE21 ERBB3 HYKK KLHDC8B TTL SLC25A20

Column: media-9.xlsx-S6_GSCAN-eQTL_Lookup-Unnamed_15
Caption: Only a few (eQTL N=11, meQTL N=293) were significant at the genome-wide level (Tables S5–**S6**)
Genes (17): CASP7 RGPD8 SMIM19 HFE CENPV BORCS7 AMT MORF4L1 RPS26 ADAM15 ASCC3 ITIH4 UBXN2A ZSWIM7 CHCHD5 NCKIPSD WDR6
